Source: Rummagene, which extracts columns of genes from supplementary tables. Genes are given as human symbols even where the study used another organism, and not in the table's order.

Genes (10): SLC34A3, NHERF1, FGFR1, CLCN5, DMP1, ENPP1, FGF23, GALNT3, PHEX, SLC34A1
Column: ijms-22-10281.nxml--Causative_Gene_Type_of_Mutations

Paper: PMC8509040
